Gene lists read by software from the paper's tables and supplementary files (Rummagene). Names were converted to human gene symbols, whatever the organism studied; row order is not kept.

Genes (11): CYP2E1, AVP, OTC, SLCO1B1, UGT2B7, ALDH2, GAPDH, CYP3A4, SULT1A1, CYP2C9, UGT1A1
Column: FSB2-37-0-s009.docx-0-Table_S2_List_of_antibodies_used_for_immunoblotting_and_immunofluorescence
Caption: Antibodies and its corresponding dilution factors used in this study are summarized in Table **S2**  Table S2  Click here for additional data file

Genes (14): CDH1, GAPDH, ABCB11, UGT1A1, ADH1B, OTC, ARG1, SLC10A1, CYP3A4, ALDH2, CYP2E1, CYP2C9, HNF4A, ALB
Column: FSB2-37-0-s001.docx-0-Table_S3_Primer_sequence_used_for_RT-PCR
Caption: the detection of HBV genome. The primer and probe sequences are summarized in Table **S3**  Table S3  Click here for additional data file

Paper: PMC9830592
